Source: Rummagene, which extracts columns of genes from supplementary tables. Genes are given as human symbols even where the study used another organism, and not in the table's order.

Genes (2273): AADAT AARS2 AASDH ABCA7 ABCB10 ABCB6 ABCC10 ABCC5 ABCD1 ABCD4 ABHD11 ABHD14B ABL2 ABLIM1 ACAD10 ACAD11 ACAD8 ACAD9 ACADS ACADVL ACAP1 ACAP3 ACBD4 ACBD5 ACD ACER3 ACHE ACIN1 ACOT8 ACP6 ACRBP ACTMAP ACTN1 ACTN4 ACTR1B ACTR5 ADAM11 ADAM15 ADAM17 ADAM23 ADAMTS10 ADAT1 ADCK1 ADCK2 ADCK5 ADCY3 ADCY6 ADD1 ADD3 ADIPOR2 ADISSP ADSS1 AFAP1L2 AFDN AFMID AFTPH AGBL5 AGPAT4 AGPAT5 AGTPBP1 AGTRAP AHCYL1 AHI1 AIG1 AKAP1 AKAP11 AKAP8 AKAP8L AKAP9 ALAD ALDH4A1 ALG12 ALG2 ALG6 ALG8 ALKBH2 ALKBH6 ALMS1 AMACR AMBRA1 AMDHD2 AMH AMMECR1L AMT ANAPC2 ANAPC4 ANGEL1 ANGEL2 ANKDD1A ANKFY1 ANKHD1 ANKIB1 ANKLE1 ANKLE2 ANKMY1 ANKRA2 ANKRD10 ANKRD11 ANKRD12 ANKRD13A ANKRD13B ANKRD13D ANKRD16 ANKRD23 ANKRD24 ANKRD49 ANKRD52 ANKRD6 ANKS1A ANKS3 ANKS6 ANKZF1 ANO8 ANTKMT ANXA6 AOC2 AOPEP AP1G2 AP3D1 AP4B1 AP4M1 APBA2 APBA3 APBB3 APC2 APH1A APOE APPBP2 APTX ARAF ARAP1 ARF6 ARFGAP1 ARFGEF1 ARFRP1 ARGLU1 ARHGAP12 ARHGAP17 ARHGAP33 ARHGAP39 ARHGAP4 ARHGAP44 ARHGDIA ARHGEF1 ARHGEF10 ARHGEF11 ARHGEF17 ARHGEF18 ARHGEF19 ARHGEF2 ARHGEF4 ARHGEF40 ARHGEF7 ARID2 ARL10 ARL16 ARL6IP4 ARMC5 ARMCX2 ARMCX3 ARMCX5 ARMCX6 ARRB2 ARRDC1 ARSA ARVCF AS3MT ASAH1 ASAP2 ASAP3 ASB6 ASGR1 ASH1L ASL ASPSCR1 ASRGL1 ASXL1 ATAD3B ATF7IP ATG12 ATG16L1 ATG16L2 ATG4B ATG4D ATG9A ATP11A ATP2A2 ATP2A3 ATP5F1D ATP5MK ATP6V0A1 ATP6V0A2 ATP7B ATP9A ATP9B ATPAF1 ATPSCKMT ATR ATRX ATXN2 ATXN2L ATXN7L1 ATXN7L2 AUH AUP1 AUTS2 B3GAT1 B4GALNT3 B4GALT3 B9D1 BAHD1 BAIAP2 BAIAP2L2 BANP BAZ1B BAZ2B BBS1 BCAT2 BCKDHB BCKDK BCL2L2 BCL9 BCLAF3 BCS1L BDH2 BEND5 BEND7 BEST4 BFAR BICD1 BICD2 BIN1 BKGD BLOC1S3 BMP1 BNIP2 BOLA1 BPHL BRD1 BRD8 BRD9 BRF1 BRME1 BRPF1 BRSK2 BTN2A1 BUB3 BUD23 C10orf88 C11orf68 C16orf86 C19orf12 C19orf44 C1QTNF6 C1RL C1orf159 C1orf174 C1orf35 C1orf50 C1orf52 C1orf56 C20orf96 C21orf58 C2orf42 C2orf68 C2orf81 C3orf18 C4orf33 C8orf33 C9orf72 CABIN1 CABLES2 CACNA1A CACNA1H CACNB1 CACNB3 CALCOCO1 CALD1 CAMK1 CAMK2D CAMK2G CAMKK2 CAMKV CAMTA2 CANT1 CAPN10 CAPN7 CAPRIN1 CAPRIN2 CARS2 CASD1 CASKIN1 CASP2 CAT CAVIN4 CBFA2T2 CBR4 CBS CBX3 CC2D1A CC2D1B CC2D2A CCAR1 CCDC106 CCDC107 CCDC120 CCDC124 CCDC136 CCDC14 CCDC142 CCDC157 CCDC159 CCDC24 CCDC40 CCDC51 CCDC57 CCDC61 CCDC66 CCDC77 CCDC82 CCDC88A CCDC88B CCDC90B CCDC93 CCNA2 CCNG1 CCNL1 CCNL2 CCNT2 CCS CD46 CD47 CDAN1 CDC16 CDC37 CDC42SE1 CDCA4 CDH24 CDH3 CDK10 CDK18 CDK19 CDK20 CDK2AP2 CDK3 CDK5RAP3 CDKL3 CELF1 CELF5 CELSR1 CELSR2 CENATAC CENPT CENPV CEP164 CEP250 CEP290 CEP43 CEP57 CEP68 CEP70 CEP72 CEP78 CEPT1 CERCAM CFAP298 CFAP410 CFLAR CGGBP1 CHD2 CHD3 CHD6 CHD8 CHD9 CHKB CHMP4A CHN2 CHPF2 CHRNA3 CHRNB1 CHTF18 CHUK CIAO1 CIAO3 CIC CIRBP CLASRP CLBA1 CLCN2 CLCN6 CLCN7 CLDN15 CLEC11A CLEC16A CLINT1 CLK1 CLK2 CLK4 CLN3 CLN5 CLN6 CLSTN1 CLTCL1 CNNM3 CNNM4 CNOT3 CNPY4 CNTNAP1 COCH COG3 COG7 COG8 COMTD1 COQ10A COQ4 COQ6 COQ9 COX15 COX18 CPAMD8 CPAP CPNE1 CPNE7 CPSF4 CPSF6 CRBN CREB3L4 CREBZF CRELD1 CRELD2 CRLF3 CROCC CRTC1 CRTC2 CRYBG2 CSAD CSGALNACT2 CSK CSKMT CSNK1D CSNK1E CSNK2A2 CSTF2 CTNS CTSA CTSK CTTN CUEDC1 CUL4A CUL7 CUL9 CUX2 CWC25 CWF19L1 CYB561D1 CYB5D1 CYBC1 CYP20A1 CYP27C1 CYP2R1 CYP4V2 CYTH1 CYTH3 CZIB D2HGDH DAB2IP DALRD3 DAPK3 DAZAP1 DBF4B DBR1 DCAF1 DCAF10 DCAF11 DCAF5 DCAF8 DCTN4 DCUN1D2 DCUN1D4 DCXR DDB2 DDHD2 DDRGK1 DDX25 DDX27 DDX31 DDX42 DDX47 DDX5 DDX51 DDX55 DECR2 DEDD DEF8 DELE1 DENND4C DENND5A DENND5B DEPDC5 DET1 DFFA DFFB DGAT1 DGCR8 DGKD DGKE DGKQ DGLUCY DHODH DHRS1 DHRS11 DHRS12 DHRS13 DHX15 DHX33 DHX34 DHX35 DHX38 DIP2A DIP2B DIPK1B DIS3 DIS3L2 DISP3 DIXDC1 DLG1 DLG4 DLGAP4 DLL1 DLL3 DMAC2 DMAC2L DMAP1 DMTF1 DMXL2 DNAAF9 DNAJB12 DNAJB2 DNAJC11 DNAJC13 DNAJC17 DNAJC24 DNAJC4 DNALI1 DNASE1 DND1 DNHD1 DNM1 DNM1L DNM2 DNMT3B DNPEP DOC2A DOCK3 DOK4 DONSON DOT1L DPAGT1 DPH1 DPM2 DPP7 DRC4 DRC9 DRG2 DST DTNB DTX3 DTYMK DUS1L DUS4L DUSP12 DUSP22 DUSP28 DVL1 DVL3 DYNC1LI2 DYNC2I1 DYNC2I2 DYNC2LI1 DYRK4 DZIP1 DZIP1L DZIP3 E2F4 EARS2 EBNA1BP2 ECHDC2 EDC3 EDC4 EEF1B2 EEF2K EFEMP2 EFHC1 EFNA3 EHBP1L1 EIF2AK4 EIF2B1 EIF4G3 EIF4H EIF5 ELAC2 ELAVL2 ELMO2 ELMOD3 ELOB ELOVL6 ELP1 ELP2 EML2 EMSY ENGASE ENO2 ENO3 ENOSF1 ENSA ENTPD4 ENTPD6 ENTR1 ENY2 EOLA2 EP300 EPB41 EPB41L3 EPHX2 EPOR ERBB2 ERCC2 ERCC3 ERCC4 ERCC8 ERI3 ERRFI1 ESRRA ETAA1 ETFDH EVI5L EWSR1 EXD3 EXOC1 EXOC3 EXOC7 EXOG EXOSC10 EXOSC2 EXOSC8 EXOSC9 EZH1 EZH2 FAAH FADS3 FAHD2A FAM120B FAM131A FAM149B1 FAM184A FAM193B FAM3A FAM76B FAN1 FANCA FANCG FANCL FAR1 FAR2 FARP2 FARS2 FARSB FASTK FASTKD1 FASTKD4 FBF1 FBN3 FBRSL1 FBXL15 FBXL17 FBXL2 FBXL6 FBXO10 FBXO17 FBXO36 FBXO41 FBXO44 FBXO9 FBXW5 FBXW7 FCGRT FCHO1 FCHSD1 FCSK FDXR FGFR4 FHIP1B FHIP2B FIZ1 FKBP11 FKBP2 FLAD1 FLCN FLNA FLVCR1 FLYWCH1 FMNL2 FMNL3 FMR1 FNBP1 FNBP1L FNBP4 FOXJ3 FOXRED1 FPGS FRA10AC1 FRMD4A FSAF1 FSD1 FTSJ1 FUBP1 FXN FYRD1 G6PC3 GAA GABPB1 GAK GAL3ST4 GALNS GALNT13 GALT GANAB GAPDHS GAPVD1 GARNL3 GARRE1 GART GAS2L1 GATAD1 GATAD2B GATD1 GATD3 GBA2 GCDH GDI1 GEMIN8 GET4 GFER GFPT2 GFUS GGA1 GGA2 GGCX GGNBP2 GGT7 GLB1L2 GLE1 GLG1 GLI4 GLMN GLS GLUL GLYCTK GMPPA GMPR2 GNB3 GNL3 GNPTG GOLGA1 GOLGA2 GOLT1B GON4L GOPC GOSR2 GPATCH1 GPM6B GPN2 GPR153 GPR173 GPRASP2 GPRC5B GPSM1 GRAMD4 GRB2 GREB1 GRIP1 GRIP2 GRIPAP1 GRK3 GSDMB GSDME GSTA4 GSTCD GSTK1 GSTM2 GTF2H3 GTF2I GTF2IRD1 GTF3A GTPBP2 GTPBP3 GUK1 GUSB GYG2 H2AJ HACE1 HAGHL HAPSTR1 HARS2 HAUS3 HAUS5 HCFC1R1 HCN3 HDAC1 HDAC10 HDAC3 HDAC4 HDAC6 HDAC7 HDDC3 HEATR3 HEMK1 HERC2 HERC4 HERPUD2 HEXD HGSNAT HIF3A HINFP HIRA HLTF HM13 HMBS HMGN3 HMGXB3 HNRNPA1L2 HNRNPH1 HNRNPH3 HNRNPM HOOK2 HP1BP3 HPS3 HPS4 HRAS HSD11B1L HSD17B1 HSD3B7 HSDL1 HSP90AA1 HSPBAP1 HSPBP1 IARS1 ICA1 ICAM3 IER2 IFFO1 IFI27L1 IFRD1 IFT140 IFT172 IFT20 IFT27 IGBP1 IGDCC4 IGHMBP2 IGSF8 IGSF9 IKBKB IKZF4 IL10RB IL11RA IL17RC IL18BP IL4R ILF3 ILKAP IMPA2 INF2 ING5 INO80E INPP5E INTS10 INTS11 INTS15 INTS3 INTS6L INVS IP6K2 IPO13 IPPK IQCC IQSEC1 IRF3 IRF7 IRF9 IRX2 ISCU ITGA2B ITGA7 ITGAE ITPA ITPKC ITPR3 IVD JAK3 JMJD1C JMJD7 JMJD7-PLA2G4B JMJD8 JRK JTB JUP KANK3 KAT2A KAT5 KATNB1 KATNIP KCNAB2 KCNC3 KCNC4 KCNIP2 KCNQ2 KCNT2 KCTD15 KCTD17 KCTD20 KDM2B KHDC4 KHNYN KHSRP KIAA0319L KIF1B KIF22 KIF5A KIF7 KIF9 KIRREL1 KIRREL2 KLC1 KLC2 KLF3 KLHDC9 KLHL17 KLHL18 KLHL20 KLHL21 KLHL22 KLHL36 KMT5C KPNA5 KRABD5 KRI1 KYAT1 L3MBTL1 LAMA5 LARP7 LAS1L LATS2 LBR LDB1 LENG8 LEPR LETMD1 LIMD1 LIMD2 LIME1 LIN52 LIN7B LINS1 LMBR1L LMF2 LOXL3 LPAR2 LPCAT3 LPCAT4 LPIN1 LPXN LRP8 LRRC23 LRRC27 LRRC4 LRRC45 LRRFIP2 LRSAM1 LSM14B LSS LTBP3 LTBP4 LTO1 LUC7L LUC7L3 LYSMD4 LZTR1 LZTS2 MACF1 MACROD1 MADD MAMDC4 MAMSTR MAN1B1 MAN2A2 MAN2B2 MAN2C1 MAP2 MAP3K10 MAP3K12 MAP3K3 MAP3K4 MAP4K4 MAP4K5 MAPK11 MAPK12 MAPK14 MAPK7 MAPK8IP3 MAPK9 MAPKBP1 MAPRE3 MARF1 MARK2 MARK3 MAST1 MAST2 MAST3 MATCAP1 MAU2 MBD1 MBD3 MBD4 MBOAT2 MBTPS1 MCAT MCCC1 MCEE MCF2L MCF2L2 MCM3AP MCOLN1 MCRIP1 MCRIP2 MDK MDP1 MEAF6 MED11 MED12 MED16 MED22 MED24 MED31 MEF2D MEGF6 MEGF8 METRN METTL26 METTL3 METTL6 MFF MFSD11 MGAT1 MIB2 MICAL1 MICALL2 MIF4GD MIGA2 MIIP MINDY3 MINK1 MIOS MIS12 MITD1 MKNK1 MKNK2 MKS1 MLH1 MLLT6 MLST8 MLXIP MMP17 MNT MOGS MON1A MON2 MORC3 MORF4L2 MORN1 MPHOSPH9 MPI MPP3 MPPE1 MPRIP MPV17 MPZL1 MRFAP1L1 MRI1 MRPL11 MRPL16 MRPL32 MRPL35 MRPL43 MRPL52 MRPL55 MRPS11 MRPS21 MRPS31 MRPS5 MRS2 MSI2 MSL1 MTA1 MTF2 MTG1 MTHFR MTHFS MTHFSD MTMR1 MTMR10 MTMR14 MTMR3 MTMR4 MTMR6 MTNAP1 MTO1 MTPAP MUS81 MUTYH MXD3 MXI1 MXRA7 MXRA8 MYBBP1A MYCN MYEF2 MYL5 MYO18A MYO19 MYO5A MYO6 MYO9B MZF1 N4BP2L2 NAA10 NAA16 NAA25 NAA40 NAALAD2 NADSYN1 NAGK NAGLU NAGPA NAP1L4 NAPB NAPG NARF NASP NAT9 NAXD NBEAL2 NCAPD3 NCAPH2 NCDN NCKAP5L NCKIPSD NDEL1 NDOR1 NDRG4 NDST2 NDUFA10 NDUFV3 NECAB2 NECAB3 NECAP1 NECAP2 NECTIN1 NEIL1 NEK3 NEK4 NEK9 NEO1 NEURL4 NFASC NFATC2IP NFATC4 NFKBIB NFRKB NFYC NGRN NHLRC3 NIF3L1 NINL NIPBL NISCH NKAIN4 NKD2 NKIRAS2 NKTR NLE1 NLGN3 NLRX1 NME3 NME4 NME6 NMNAT1 NMRAL1 NOL3 NOL9 NOLC1 NOM1 NOP2 NOP56 NOS3 NOVA1 NPC1 NPDC1 NPEPL1 NPEPPS NPHP3 NPHP4 NPRL2 NR1H3 NR2C1 NR2C2 NR2C2AP NR4A1 NRBP1 NRBP2 NRDC NSD1 NSD3 NSUN2 NT5C NT5C2 NT5M NUB1 NUDT10 NUDT14 NUDT18 NUDT22 NUMA1 NUMB NUMBL NUP42 NUP98 NXF1 NYNRIN OBSCN OBSL1 OCEL1 OCRL ODF2L OGA OGDHL OGFOD2 OGFR OGG1 OGT OPHN1 ORC2 ORC6 OSBPL2 OSBPL7 OSBPL9 OSGEP OTUB1 OTUD3 OTUD5 OVGP1 P2RY11 P4HA2 P4HTM PABPC1L PABPN1 PACS2 PACSIN1 PACSIN2 PAFAH1B1 PALM PAM PAN2 PANK2 PAPOLA PAQR4 PAQR6 PARD6G PARP2 PARP3 PARP6 PARP8 PASK PATJ PATZ1 PAXX PBX4 PCBP4 PCF11 PCGF1 PCGF2 PCGF3 PCID2 PCMT1 PCMTD1 PCNT PCNX2 PCNX3 PCOLCE PCSK4 PCYT1A PDE6B PDE7A PDHA1 PDK2 PDLIM7 PDP2 PDZD4 PEX11A PEX26 PEX3 PEX6 PFKFB3 PFKL PFKP PFN2 PGAP2 PGAP3 PGBD1 PGGHG PGM3 PGP PHAF1 PHF10 PHF2 PHF20L1 PHF21A PHF21B PHF6 PHF7 PHF8 PHIP PHKA2 PHKB PHKG2 PHLDB1 PHRF1 PHTF1 PHTF2 PI4KB PIAS2 PICK1 PIGF PIGG PIGL PIGO PIGQ PIGS PIGT PIGV PIGX PILRB PIM2 PIP4K2C PIP5K1C PISD PITPNM3 PKD2 PKDCC PKMYT1 PLA2G6 PLCB2 PLCB4 PLCG1 PLD2 PLD3 PLEC PLEKHA1 PLEKHG2 PLEKHG4B PLEKHG5 PLEKHH1 PLEKHH3 PLK3 PLXNA3 PML PMS1 PMS2 PNCK PNKD PNKP PNPLA2 PNPLA3 POC5 PODXL POFUT2 POGK POGLUT1 POLD4 POLE POLE3 POLG2 POLH POLI POLL POLM POLR1C POLR3D POLR3E POLR3H POLRMT POMGNT1 POMT1 PON2 POP5 PORCN PPFIA1 PPFIA3 PPIL2 PPIL3 PPIP5K2 PPOX PPP1CA PPP1R12C PPP1R3E PPP1R3F PPP2R5B PPP3CB PPP3CC PPRC1 PPWD1 PRC1 PREB PREPL PRICKLE4 PRKAB2 PRKCG PRKRIP1 PRMT2 PRMT2IP PRMT7 PROCA1 PRP4K PRPF3 PRPF38B PRPF39 PRPF40A PRPF40B PRPSAP1 PRR14 PRRT2 PRSS27 PSAP PSD PSMB10 PSMD5 PSMG4 PSPC1 PSTK PTBP1 PTBP2 PTCD3 PTK2 PTPDC1 PTPN1 PTPN18 PTPN21 PTPRD PTPRM PTPRN PTPRS PTPRU PTS PUF60 PURG PUS1 PUSL1 PVR PXDN PXK PXN PYCR1 PYCR2 QRICH1 QSER1 QSOX1 QSOX2 QTGAL QTRT1 RAB11B RAB11FIP3 RAB11FIP5 RAB1A RAB24 RAB40B RAB4B RAB5IF RABEPK RABGGTA RABGGTB RAC1 RAC3 RAD52 RAD9A RAF1 RAI1 RALGAPA2 RALGPS1 RANBP10 RANBP17 RANBP6 RANGRF RAP1GDS1 RAPGEF2 RAPGEF6 RAPGEFL1 RARS1 RARS2 RASA2 RASAL2 RASL10B RASSF4 RASSF7 RBBP6 RBBP7 RBCK1 RBFA RBL2 RBM14 RBM15 RBM17 RBM19 RBM25 RBM26 RBM28 RBM3 RBM38 RBM4B RBM5 RBM6 RBPJ RCCD1 RCE1 RCOR3 RDH13 REC8 RECK RECQL4 RECQL5 REEP2 REEP4 REL RELL2 RELT REPIN1 REPS1 RER1 RETREG3 REV1 REX1BD RFC4 RFNG RFXAP RGS12 RGS14 RHBDD2 RHBDD3 RHBDF1 RHOBTB1 RHOF RHOT2 RHPN1 RIC3 RIC8B RINT1 RLF RMND5B RMP64 RNASET2 RND3 RNF146 RNF149 RNF166 RNF213 RNF215 RNF220 RNF44 RNF8 RNH1 RNMT ROBO1 ROBO3 RPGR RPL10 RPL22L1 RPL41 RPN2 RPP30 RPS24 RPS6KB2 RPS6KL1 RPTOR RPUSD1 RPUSD3 RRAGB RRBP1 RRP1 RSAD1 RSKR RSPH3 RSPRY1 RSRC2 RTEL1 RTKN RTN2 RUFY3 RUSC1 RUSF1 RWDD2A S100PBP SAAL1 SAFB SAFB2 SAMD10 SAMD4B SANBR SAT1 SAT2 SBF2 SCAMP5 SCAND1 SCARB1 SCLY SCRN2 SCUBE3 SCYL3 SDR39U1 SEC14L1 SEC16A SEC22C SEC31A SEC31B SEC61A2 SECISBP2 SELENON SELENOO SEMA3B SEMA3F SEMA4C SEMA4D SEMA5B SEMA6C SENP5 SENP6 SERINC2 SETD4 SETD5 SETD6 SETD7 SETDB2 SETMAR SF1 SF3B1 SFI1 SFPQ SFSWAP SFT2D1 SGPL1 SGSH SGSM1 SGSM2 SGSM3 SH2B1 SH3BP2 SH3GLB1 SH3GLB2 SH3PXD2A SHANK3 SHARPIN SHC2 SHF SHMT2 SIAH1 SIGIRR SIGMAR1 SIK3 SIKE1 SIN3B SIRAL2 SIRT7 SIVA1 SKIC3 SLC10A3 SLC12A7 SLC12A9 SLC16A13 SLC1A6 SLC22A23 SLC22A5 SLC23A2 SLC25A1 SLC25A14 SLC25A19 SLC25A22 SLC25A27 SLC25A28 SLC25A29 SLC25A32 SLC25A36 SLC25A37 SLC25A42 SLC25A46 SLC26A11 SLC26A6 SLC27A1 SLC27A3 SLC27A5 SLC29A1 SLC29A2 SLC29A4 SLC2A11 SLC2A4RG SLC2A6 SLC33A2 SLC35B2 SLC35E2B SLC35E3 SLC35F5 SLC35H1 SLC37A4 SLC38A10 SLC38A12 SLC38A7 SLC39A1 SLC39A13 SLC41A3 SLC44A2 SLC44A5 SLC45A3 SLC4A5 SLC4A8 SLC5A2 SLC5A6 SLC66A1 SLC68A1 SLC6A6 SLC6A9 SLC7A3 SLC7A6 SLC9A5 SLC9A8 SLIT1 SLMAP SLX4 SMARCA1 SMARCC2 SMARCD3 SMC5 SMPD1 SMPD2 SMPD4 SMTN SMYD4 SNAP23 SNAPC4 SNED1 SNRNP35 SNRNP70 SNTA1 SNX11 SNX14 SNX21 SNX27 SNX32 SORBS3 SOX13 SOX8 SPAG9 SPATA20 SPATA24 SPATA2L SPEG SPG21 SPIN3 SPIRE2 SPOUT1 SPPL2B SPSB3 SPTAN1 SRC SRCIN1 SREBF1 SREK1 SRGAP2 SRGAP3 SRPK1 SRPRA SRR SRRM2 SRRM3 SRRT SRSF1 SRSF11 SRSF2 SRSF5 SRSF6 SS18 SS18L1 SSBP3 SSBP4 SSNA1 ST7L STAG3 STAMBP STARD4 STARD9 STAT2 STAT5B STIM1 STK11 STK11IP STK25 STK35 STK36 STK38 STN1 STOML1 STON1 STRA6 STRADA STX10 STX1B STX2 STX3 STYX SUGP1 SUGP2 SUGT1 SULT4A1 SUMF2 SUN1 SUOX SUPT7L SYCE1L SYNE2 SYNGR1 SYNGR3 SYNRG SYS1 SYT6 TACC2 TAF1 TAF1C TAF1D TAF6 TAF6L TAMALIN TAOK2 TAPT1 TARBP1 TARBP2 TATDN2 TBC1D17 TBC1D20 TBC1D24 TBC1D25 TBC1D2B TBC1D4 TBC1D8 TBC1D9B TBP TCEA2 TCEAL1 TCERG1 TCF20 TCF3 TCFL5 TCHP TCTN1 TECPR1 TEDC1 TEDC2 TEKT2 TELO2 TENT2 TERF2 TESK1 TEX2 TEX261 THAP2 THAP7 THBS3 THOC1 THOC2 THOP1 THTPA THUMPD2 THUMPD3 THYN1 TIA1 TIAL1 TINF2 TIRAP TJAP1 TJP1 TLCD3A TLCD5 TM2D1 TM2D2 TM2D3 TM6SF2 TMCO6 TMED4 TMEM107 TMEM116 TMEM120A TMEM128 TMEM129 TMEM132A TMEM134 TMEM138 TMEM141 TMEM143 TMEM145 TMEM150A TMEM161A TMEM161B TMEM165 TMEM168 TMEM175 TMEM177 TMEM179B TMEM184B TMEM205 TMEM218 TMEM219 TMEM25 TMEM38A TMEM39A TMEM41B TMEM42 TMEM43 TMEM44 TMEM68 TMEM80 TMEM86B TMF1 TMTC2 TMTC4 TMUB1 TMUB2 TNFRSF10B TNIK TNK2 TNKS TNNI3 TNPO2 TNRC18 TNRC6A TNRC6C TOE1 TOM1L2 TOMM40 TOP3A TOP6BL TOR1B TOR2A TP53I3 TPCN1 TPCN2 TPD52L2 TPM1 TPM4 TPR TPRA1 TPST1 TPST2 TRA2A TRABD TRAF6 TRAIP TRAPPC14 TRERF1 TRIM11 TRIM2 TRIM21 TRIM23 TRIM3 TRIM41 TRIM46 TRIM65 TRIO TRIOBP TRIP11 TRIP12 TRIP4 TRMT1 TRMT2A TRMT61B TRMU TRNAU1AP TRO TRPC1 TRPC4AP TRPM4 TSC2 TSEN2 TSEN54 TSLIG3C TSNARE1 TSPAN4 TSPAN9 TSPOAP1 TSPYL2 TSTD2 TTC12 TTC14 TTC17 TTC23 TTC31 TTC32 TTC39C TTC7A TTL TTLL3 TUB TUBE1 TUBG2 TUBGCP3 TUBGCP4 TUBGCP6 TULP3 TUSC3 TUT1 TUT4 TXLNG TXNRD2 TYK2 TYSND1 U2AF1L4 UBA6 UBE2G2 UBE2J2 UBE2K UBE2Z UBN1 UBP1 UBQLN1 UBR3 UBR4 UBTF UBXN11 UCKL1 UFD1 UGGT2 UHRF2 ULK1 ULK2 ULK3 UNC13B UNC50 UNK UNKL UPF3A UPP1 UQCC6 USE1 USF1 USP19 USP20 USP31 USP54 USP9X UTP6 VAMP1 VAMP3 VAMP4 VASH2 VAV2 VCAN VEGFA VEZT VHL VLDLR VPS13C VPS13D VPS26C VPS36 VPS41 VPS8 VRK3 VWA5A WARS2 WASF1 WASHC4 WDFY2 WDR11 WDR19 WDR24 WDR27 WDR33 WDR37 WDR55 WDR59 WDR6 WDR73 WDR75 WDR81 WDR83 WDR86 WDR90 WDR91 WHRN WNK1 WNK2 WRNIP1 WSB1 WWC3 XKR6 XPNPEP1 XPNPEP3 XPO6 XRCC3 YDJC YIPF2 YJEFN3 YJU2B YLPM1 YPEL1 YTHDC2 YTHDF1 YY1AP1 ZACN ZBED11 ZBED5 ZBTB3 ZBTB45 ZBTB47 ZBTB48 ZC3H11A ZCCHC14 ZCCHC18 ZCCHC2 ZCCHC9 ZDHHC1 ZDHHC14 ZDHHC16 ZDHHC17 ZDHHC21 ZDHHC6 ZDHHC8 ZFAND1 ZFAND2B ZFC3H1 ZFHX3 ZFP30 ZFP41 ZFP90 ZFTA ZFTRAF1 ZFYVE16 ZFYVE19 ZFYVE21 ZFYVE27 ZIK1 ZKSCAN1 ZKSCAN3 ZMIZ2 ZMYM5 ZMYND19 ZMYND8 ZNF10 ZNF114 ZNF12 ZNF124 ZNF133 ZNF160 ZNF169 ZNF174 ZNF177 ZNF18 ZNF181 ZNF195 ZNF20 ZNF211 ZNF213 ZNF222 ZNF223 ZNF224 ZNF226 ZNF232 ZNF250 ZNF251 ZNF263 ZNF264 ZNF266 ZNF274 ZNF276 ZNF283 ZNF300 ZNF318 ZNF32 ZNF326 ZNF333 ZNF335 ZNF337 ZNF37A ZNF383 ZNF384 ZNF394 ZNF397 ZNF398 ZNF418 ZNF419 ZNF425 ZNF426 ZNF445 ZNF446 ZNF451 ZNF462 ZNF484 ZNF493 ZNF496 ZNF500 ZNF511 ZNF512B ZNF513 ZNF514 ZNF517 ZNF521 ZNF524 ZNF530 ZNF544 ZNF561 ZNF579 ZNF580 ZNF582 ZNF595 ZNF598 ZNF599 ZNF606 ZNF608 ZNF621 ZNF629 ZNF638 ZNF646 ZNF652 ZNF655 ZNF664 ZNF671 ZNF682 ZNF691 ZNF692 ZNF707 ZNF713 ZNF74 ZNF740 ZNF749 ZNF75A ZNF75D ZNF76 ZNF761 ZNF764 ZNF77 ZNF789 ZNF79 ZNF793 ZNF827 ZNF836 ZNF839 ZNF846 ZNF862 ZNF875 ZRANB2 ZSCAN18 ZSCAN21 ZSWIM1 ZSWIM5 ZSWIM6 ZSWIM7 ZUP1 ZXDC ZZEF1
Column: supp_gr.276898.122_Supplemental_Tables_S1_to_S35.xlsx-Supplemental_Table_S2-GENE
Caption: Supplemental Material

Paper: PMC9712626 (part 1 of 4)
